Paper: PMC7115818
Gene lists read by software from the paper's tables and supplementary files (Rummagene). Names were converted to human gene symbols, whatever the organism studied; row order is not kept.

Column: v1.xml-Table_4-Molecular_target
Genes (7): PDGFRB, MAPK14, DDR1, ABL2, INSR, FLT3, PDGFRA
